Paper: PMC7933783 (part 1 of 2)
Gene lists read by software from the paper's tables and supplementary files (Rummagene). Names were converted to human gene symbols, whatever the organism studied; row order is not kept.

Column: mmc2.xlsx-TableS-1-Unnamed_3
Caption: Multimedia component 2
Genes (2392): NUCB2, CDH8, FLAD1, EMC7, SLC5A8, B4GALT3, SERPINI1, PCOLCE2, SPINK7, NPTXR, CAMP, PTPRJ, S100A9, NQO2, NHERF1, ANXA4, ATP6AP2, FASN, MADCAM1, ARPC1B, PSMC5, TGFBR1, NSF, ENPP5, B4GAT1, HACE1, MGAT1, LYPD3, LRP1, MVB12B, ACY1, DLST, MT1F, BOLA2, DPP3, C3AR1, LARP1, EIF3H, AKR1D1, ENOPH1, GAPDH, LAMC1, PRTN3, LILRB5, TXNDC16, LRRN1, SECTM1, GM2A, PEX19, PLA1A, APOC2, AZU1, SLC10A3, ALDH9A1, BPNT2, HAAO, DNAH3, LRRC19, GUCA2A, VPS37B, PGK1, FDX1, MICAL2, PCBP2, CRTC1, EMC10, LAMA2, BPIFB1, KLK11, IPO5, CRK, SIGLEC1, IL13RA1, CDHR2, CDC5L, TMED4, TNFRSF14, SCUBE2, SYTL4, LASP1, ACTR2, GPNMB, UFD1, ISOC1, FLRT1, TMEM132A, PAPLN, ST6GAL2, PTTG1IP, LYVE1, PCDHA12, SAMM50, GPX3, PTPRF, NAGA, PRDX6, UNC13A, IFNAR1, JAG1, CDH20, SHISA7, SPINK1, FCN2, TNXB, CDH15, ULK3, MZB1, EPHB4, CRYL1, IDH1, CFI, EDNRB, TMEM198, CDC25A, HEXB, EPS8L2, NAPRT, XPNPEP1, CROCC, MSLN, NDRG2, GSTO1, F12, C4BPB, ALDH6A1, CSF1R, VSTM1, MUC6, SLITRK1, SERINC1, PLPP1, POMGNT1, SIL1, CTSA, ATP6V1B1, MAN1C1, MAN2A1, EXTL2, SCGB1A1, C4B, HPN, RAP1B, FXYD2, GPR155, XYLT1, RPL14, COL6A3, F7, F10, DKK3, CR1, CNTFR, GLO1, WBP2, EPHX2, KNG1, IL10RB, SLPI, ARPC1A, ZG16B, RPL22, CPE, RAB14, CNFN, SERPINF2, CTBS, TOP1, H2BC26, COL9A1, COL7A1, ACO1, RAP1A, IFT25, PUF60, SCAMP3, PTGES3, MEGF6, ITGAM, ASGR1, EFNB1, DBI, GMPPB, LHB, ALDH1L1, RALB, ADGRG2, SYNE2, SERPINA7, PRCP, RPL12, RALA, OSBP, ARPC5, GPRC5B, VTI1A, VPS35, UPK2, ATP6V1E1, CLIC3, HBA1, PROC, RPL19, FBN2, GPC4, ICAM1, ARF6, GATM, KHK, IGF2, PGLS, TPST1, GPC1, DCHS1, ACTR1A, INHBC, HNRNPA2B1, ALDH3B1, NASP, BABAM2, IGDCC4, BTD, TMEM106B, SELP, CPM, VASN, GSN, PAEP, EEF1G, NARS1, CLU, IQCB1, CHL1, PLSCR3, ASRGL1, LINGO1, EFNA1, EMILIN1, SLC22A2, KLC4, PDGFB, XDH, SEMA3C, ACTR3, NUFIP2, FHIT, BRK1, HDDC2, ST3GAL4, BDH2, CSE1L, LTBP3, LAMP5, AMY1A, TPM3, GGT5, EDN3, DEFA6, CLRN3, NME1, TIMP1, PSMA4, PTPN13, LCN1, HBEGF, GCA, FCGR2A, DPH3, RRAS, CLEC14A, CD93, ATOX1, GNA13, HSPG2, ATRX, RNASET2, COL18A1, C4BPA, CPPED1, DLD, TMEM86B, RNPEP, EHD1, PCBP1, TKT, HSPA9, MMRN1, PTPA, HSP90B1, CDH17, F11, TPI1, FGFR2, NELL1, CCDC33, ITIH5, KATNA1, CALU, CAPZA2, IVL, PI3, YBX3, MARCKS, CHMP6, LSAMP, DSC1, RAD21, GPT, DLK1, LAMB1, CD300A, RNASE2, MLPH, ARPC4, PLXDC1, PTPRZ1, RAB7A, LPA, COL5A2, CD2AP, CTSC, SLIT3, STAB2, COL5A1, PCDHGA7, POFUT4, MUC4, GSTM3, PRG2, LCP1, GALNS, MARF1, PIK3IP1, TOM1, HMCN2, CTRL, CD81, DNASE1, CAPN1, PCDH9, CLEC4G, CD226, APOE, PROM1, SSC5D, CRTAC1, AMPH, COLEC12, PFN2, JAML, COL4A2, FBLN1, SPARC, ALDH8A1, EPB41L3, MFAP4, VBP1, IL1RN, AKR1A1, PEBP1, SMR3B, PEPD, PSMD3, ADAM8, PURA, ADH6, SMIM24, INTS3, NUCB1, TP53I3, CHGA, ARSB, SEMG1, TYRO3, TNFRSF1A, EEF1D, BTNL3, PLIN3, DSTN, PLD3, CAPN5, ATP12A, SH3BGRL, CSTB, ADIPOQ, LGALS9, LYPD1, LGALS3BP, ATP6V1D, SIRPB2, NCCRP1, LTBP4, IGLL1, ACMSD, SVEP1, BTLA, IST1, IL6R, FCGR3B, FAM171A1, CD5L, RSU1, TOM1L1, CCHCR1, ANXA3, MMP9, RCN3, EFNA4, ADGRF5, WIPF1, MGAM, ABHD14A, LY6D, COL11A1, ACY3, C1QTNF5, QPCT, CCDC88C, ROCK1, SLC12A2, MANSC1, AGT, CRISPLD2, ISLR, PON1, F8, TUBB4B, CRNKL1, HLA-DPB1, CST3, RXRB, RBM44, PTPRG, H4C1, ECE1, SPRR3, APCS, MMP7, RPL7, NAP1L4, PTMA, COL15A1, HAGH, BROX, VSIG4, CST4, PCMT1, MCAM, FOLR3, ADAMTSL1, NECTIN1, CD59, KCP, ITGAV, UBTF, RNF150, SLC47A1, DOP1B, PROM2, PALM, CPNE3, GNB2, TRAF3IP3, NOTCH1, GP2, TCN2, CRISP3, MIOX, FREM1, HGFAC, GMPR, QSOX1, EXOC3L4, ITLN1, SGCB, ASGR2, GPX4, CDH19, RRAS2, HTRA3, PI15, DDR2, CD109, ATP6V0A4, TFG, PLXDC2, GPA33, LY6H, BPI, ARRDC1, LYPD6, VLDLR, GNS, CREB3L2, PDLIM5, PSMD10, RNH1, EFHD2, NPM1, RTN4RL1, PTGR2, RNF149, FNBP1L, EFNA2, PGM2, BIRC6, ICAM2, PTPRD, TNR, ACAT2, ANGPTL3, CORO1B, TRMT11, ATP5PD, CLEC3B, EGF, ECHDC1, ADGRL1, ADAMTS17, PRND, CHMP1B, NUDT5, CTNNA1, NPW, S100A11, FGFR4, MAN2A2, CALCA, CAT, ABI3BP, FGF9, KHDRBS1, OPCML, HPX, TMEM59, PSMA2, SMPDL3B, NT5C2, PRDX1, UBE2K, MANBA, PHGDH, PPP1R7, CASP14, THBS4, ASS1, TARS1, CFHR1, GALNT1, IL18BP, PSMA6, PRAP1, OLA1, TK2, SPRR2A, CYSTM1, AMBP, NPNT, THSD7A, BAMBI, CEACAM1, PODXL, SNED1, ANGPTL1, ERICH6B, EPHA10, SORCS2, APP, TGM2, ADM, STARD10, SERPINA5, OAF, ENPP2, MYOC, RAD23B, RGN, IDE, FER1L6, LDHB, MINDY1, FABP5, ADH1B, PPL, VWA7, SERINC2, IGFBP1, ANXA11, CA4, FKBP4, SNF8, S100A6, BASP1, TMED2, ADAM9, SCN3B, BCAM, FBLN2, NHERF2, PSMC3, DCBLD1, TPMT, CES2, PDGFRB, HEBP1, CRYZ, GGT6, KLK3, COL14A1, COMP, LAYN, PRNP, TMEM192, S100A2, HFE, MAN2B1, GBA1, SPINK5, SLAMF1, PLBD2, GMPR2, ST3GAL1, SNAP23, GP1BB, CD209, CLTC, CXADR, ALDOC, EEF1B2, ZFPL1, ROR2, HNRNPU, CD38, XRCC5, SLC8A2, LAP3, PLAU, ESAM, AKR7A3, SPARCL1, SHISA6, DLK2, PTER, GMFB, PCDHB5, ZZEF1, CYCS, SLC26A4, PSMD7, DCXR, ACO2, BGN, IL2RB, HSBP1, TEX12, HRC, IGLON5, SDCBP, LAMP1, GALNT7, SERPINC1, F2, ADAMTS1, FGL2, CAPN2, TMEM25, DZIP3, B3GALNT1, GNAI3, SERPINA4, NIBAN2, SPP1, TBCA, MPST, LGI2, ELANE, GCNT2, PFKL, CTSG, TFF3, KIF5C, FZD4, MSMP, CDH11, ABCC2, ACE2, TGFA, CFP, PTPRK, BAX, VCAM1, C1RL, FAM20C, PSMD9, GPD1L, UGP2, MMP15, STC1, NTRK1, LTBP1, FLNB, VASP, PRELP, FAM114A1, TCTN3, SPTAN1, DDC, ATIC, TRABD2B, DGKK, UTRN, CD9, FLOT2, TTR, LILRB4, LFNG, LRP10, COL9A2, PSMD4, PEX10, SERPINB4, DNPEP, LTA4H, HSP90AA1, HRG, PFDN2, DST, PAPPA2, CTSL, LHPP, RAB27A, PPIA, ST14, NSG1, CST1, ENDOD1, GSDMA, PPT1, GNG12, HBB, TSPAN8, FIS1, MFGE8, CHST3, AK1, LDLRAD3, UBR2, IL4R, SMPDL3A, HNRNPK, DSG1, JAM3, NPHS2, COX6B1, PCDH19, FGG, LRP11, PSMD14, ANGPTL2, C6orf120, NPDC1, KIF5B, TIMP2, GALC, AKR7A2, RPLP2, PGM1, RPS4X, CRKL, CD83, DNER, ALDH7A1, CD177, LMNA, KREMEN1, SCARF2, CLTRN, SCUBE1, TPD52L2, NMRK1, PXDN, SLC44A2, ARF4, PSCA, PLPBP, PACSIN2, PRADC1, FBN1, ACTB, EFCAB14, GRB2, ADAMTSL2, VILL, EZR, SPOCK3, CNBD2, GBP1, ACVR1, B4GALT1, MAMDC2, GAL3ST1, LOX, HBM, MITD1, TACSTD2, GNPTG, TNFRSF21, SOD3, TNFRSF1B, PLA2G6, ATP5F1A, S100A14, SLIT2, PTPN23, IL1RAP, FNDC4, AKR1B1, SNX18, PDCD6, CDH1, SPR, LDHA, SUSD2, COMT, ALDH2, CDHR1, RIDA, MYL6, PRSS23, CSRP1, MUC5AC, HEXA, SERPING1, SEMA4B, KLK13, RPS15A, CRB2, CTSD, TRIP11, CC2D1A, SGSM2, STIP1, SLC44A4, ASPNAT, CUL1, PROZ, RBP4, ENG, GLOD4, ZDHHC1, ANXA5, RSL1D1, IGFBP6, PSAT1, SKP1, RPL29, ADAMDEC1, ITM2B, LRRC75A, CTSF, TEX10, KLKB1, IKZF3, QDPR, UBR4, THBD, ARHGAP17, GAS6, RPS3, PODN, SGSH, SEMA5A, BID, LRRC15, CELSR2, PSMA1, DEFA4, AGRP, ANKFY1, ADAM10, CAPG, DDR1, FGFR3, KITLG, SLC20A2, UBE2L3, PEF1, TMPRSS11E, PVR, PDCD1, MEP1A, APOM, ENPP6, AGMAT, ATAD2, EIF6, AMN, CDH2, MERTK, BHMT2, COL2A1, NDRG1, FLOT1, ERP44, SNTB2, STX3, ADAMTSL4, NIT2, H3-3A, NID2, IMPA2, CRYGD, RAN, ADGRB2, CHGB, GORASP2, ZNF174, AP2A2, F11R, S100A8, IDS, NAGPA, PLCD1, NCSTN, LAIR2, DDAH1, GGCT, CDH13, TM7SF3, BSG, RPS12, KLRK1, SYT1, NRAS, MYRF, ACAT1, EXOSC2, FABP1, RAB21, SCNN1A, ADAMTSL3, ULBP3, KIR2DL3, ARPC2, SLC3A2, ANKRD24, SPAST, LTBP2, ZNF185, PGD, FBLN7, DSC2, CALB1, KRTAP3-3, CD200, ALPL, F9, BOD1L1, VDAC3, SYNM, KPNB1, SPN, CHMP2A, PSME1, KIF20B, PSMA7, TRHDE, TFF1, HK3, PDGFA, CAPNS1, TSTD1, ANXA10, TGM3, MAEA, S100A13, ITPRID2, UQCC4, PLSCR1, DYNC1H1, SORCS1, CRABP2, MIA3, GOT1, LYPD2, CLCA4, FAM234A, MYLK, DAB2, LSP1, CD320, NR2C2AP, TMEM165, RPS7, SYT3, AHSG, TUBA1B, RBP5, GDI2, EEF2, HARS1, CSPG5, ATRAID, ANPEP, NTM, CRIP2, LARS1, SELENOP, CD27, MINPP1, CNNM3, CD151, UBE2N, NRP1, PRR4, ADGRG6, F5, CTH, BCS1L, HIBCH, VCP, CCDC180, VSTM2A, PODXL2, ALDH1A1, GNPDA1, CALR, LAMA4, PRRT3, KL, UACA, CD160, SIK3, TUBA4A, TFF2, RGMA, PCDHB3, GLB1, CPZ, FKBP5, C1orf159, ESCO1, ABCB1, POMC, CILP2, OLR1, CSDE1, TLR2, PLTP, FZD9, ARHGDIB, CPVL, PLAUR, SFN, SORD, GLUL, YWHAG, DPP7, MRPL49, ETF1, SLC36A2, HSP90AB1, GDF15, COPB2, PTGER3, CHMP3, SEMA6D, LIPA, FGFBP2, PTPRS, RARRES2, NOC4L, ITFG1, PCBD1, MPZL2, RNF167, PAK1IP1, PTN, CLN5, RANBP1, LAMB2, PDIA3, TNFRSF8, GPLD1, FMOD, P4HB, SHISA2, SERTAD4, MATR3, DNM2, SELENBP1, TGFBR2, GSTM2, NPR3, FURIN, PCDHGC5, PSMB7, ENDOU, RCN1, BLVRB, SHTN1, CD300C, TFRC, CEACAM6, NAMPT, GAMT, MAN2B2, BANF1, NUDT1, ARFGAP2, CD300E, FTH1, ENPP7, SUDS3, FAM151A, NONO, OTUB1, MSN, ROBO4, STK11, MIA2, RPSA, TMED1, CLSTN3, LUM, UCHL1, LRPAP1, AQP1, EIF5, PCDH17, REG1A, PLEC, ABCB11, C1orf56, NRG3, TNC, NPR1, C5orf15, NRCAM, KPRP, LAMP2, GHR, PPP2R1A, AJAP1, MMP17, DNASE2, CCDC126, IL17RC, PRKACA, SYPL1, CX3CL1, CIP2A, LAMTOR5, MYH14, RENBP, ART3, APOF, EDA, RAB3A, PCDH12, SERPINB1, CDK5RAP2, HNRNPF, JCHAIN, WDR18, SMIM5, SIRPA, COL4A6, PAIP1, LPP, PECAM1, RPL22L1, FKBP1A, C7, VNN1, CD7, GART, CHMP1A, CHMP4C, MNDA, MAN1B1, EIF4H, PTBP1, FUCA2, CHI3L1, CAND1, SRI, CP, HYDIN, SLC1A1, ENAH, CRYM, RACK1, SCG2, TAGLN2, NEU1, EPPK1, APOA4, SLC5A2, TGFBR3, USP24, RASSF1, AHNAK, SLC13A2, PRG4, ALDH1A3, BKGD, DNASE1L1, NPTN, AKR7L, AFM, AXL, RDX, NPHS1, ADGRL2, FCAMR, MET, CNDP2, IL2RA, EPDR1, CAPN7, ATP1A1, MAGED2, DDI2, TRIL, CKB, YTHDC2, SERPINF1, HAMP, TGOLN2, ACLY, NECTIN2, TANK, ALDOA, C1QBP, EML2, NECTIN3, ORM1, PGRMC1, SERPINB12, VPS25, IGFBP4, MINK1, CTSZ, CREB3L3, CAPS, CNTN1, KIRREL1, CADM1, SLIT1, NPTX2, INAFM1, CMPK1, PLS3, MME, BCLAF1, RFX7, TXNL1, SAT2, LGALS7, SCRN1, MUC13, USP14, CEL, NHLRC2, SDC1, GAA, DBNL, CYB5A, OGN, H1-0, CD46, CSTF2, PGAM1, LGALS3, CDH22, ATP1B1, AARS1, SHBG, ERAP1, GANAB, PSMA5, MDH1, GALNT3, CA1, USP25, UNC5C, ASAH1, FLNC, GIPC2, COL1A1, ICAM3, CORO1A, OLFM4, ATP6V1G1, UPK1B, ABO, ARSA, SLC6A1, WFDC2, LYPD6B, SPON2, B2M, APLP2, UCHL3, VPS4A, FDPS, FTCD, PALS1, VWA1, TRIM8, JUP, HYOU1, PSMB5, ATP6V1C1, CD99L2, CETP, ACE, PFN1, VDAC1, SLC39A5, AOC1, HLA-A, PKD2, CRISPLD1, MATN2, EFEMP2, LAIR1, KCNE5, TMED3, LAMP3, IGFBP5, GLG1, LCAT, UROD, MMP2, COL5A3, FCGR3A, PKHD1, TMEM178A, PSMA3, CCN2, UXS1, TET2, PCCA, JCAD, MIDEAS, CD68, SORT1, AQP2, UQCRC1, LDLR, SLC2A2, CD99, CD44, ADAMTS16, LAMA3, RAB3D, ARMH4, PGC, UMAD1, MCFD2, KLK6, PGF, SBSN, KRT18, VCL, PEX14, EPHB3, NENF, ENTPD6, DGCR2, CRELD1, MARCKSL1, L1CAM, LRRC4, HLA-C, IGFBP7, PFAS, NAXE, LGALS1, AKR1C3, SPPL2A, MUC20, SMG1, CHD7, CAST, PCYOX1, SPAG9, HBD, SCPEP1, IGFALS, HADH, PNP, UMOD, GRN, COL6A1, GSTP1, KLK1, CADM2, PSAP, SDK2, PKLR, PTMS, SHISA4, PHPT1, AHCY, TCP1, SH3BGRL2, HLA-DMB, LYZ, VIM, RPL18, SYTL1, RPN2, VPS28, SLC12A1, CNP, TACC3, NPC2, AMY2A, VDAC2, APEH, ATP6V1H, B3GNT2, HPRT1, CUTA, PFDN4, NAPSA, IAH1, HELZ2, GAS1, MBTPS1, CAMK2D, LYPLAL1, PDXK, FZD8, OSCAR, PSMD12, PTGR1, MDH2, MUCL1, NRP2, ROBO1, IGSF8, REG1B, IL1R2, APC, CST6, CCN4, CREG1, AMY2B, FAT4, NEDD8, GPRC5C, LNPEP, GSTT1, CD55, HLA-DQB1, VAT1, PRDX2, HDHD2, SCIN, THY1, CFH, COL28A1, AOX1, CEACAM19, DECR1, HSPD1, ARL3, CSF1, GLRX, C8A, PDZD9, TALDO1, CAPZA1, SMS, EMC1, YWHAE, CS, CALML5, ATRN, TF, LRRC4C, ARSF, ALCAM, GOLIM4, HECTD4, SH3GL1, C1S, SIRPB1, MOCS2, PRKCSH, EDAR, NRXN3, ADH1C, HPGD, SEL1L, UTP3, PRKDC, CDC42, BPNT1, HLA-B, PGLYRP1, GALE, LEAP2, CTSH, SERPINB5, SLC15A2, MIF, PSMB1, SLC6A19, SLC28A1, WASL, BLVRA, KIT, HSPE1, PDGFD, CTSO, CCN1, GCHFR, CENPE, SPESP1, SERPINA6, BAIAP2L1, ITIH1, MGAT5, GLMP, CFHR2, JSRP1, HEG1, GPD1, PPIB, LRFN3, LRP2, NIBAN1, C1orf210, PVRIG, SETDB1, ENPEP, TP53BP1, TG, NUTF2, TTYH3, CHMP5, PDZK1IP1, GOLGA3, BLMH, AKAP12, SPRR1A, CIAPIN1, EVPL, GC, VAMP2, AIFM1, PLXNA1, TRIM29, DDB1, SNRPD1, CFD, CRACR2A, PDIA6, PLBD1, MTIF2, PLA2G2A, KIAA0319L, PTPRC, H1-5, CD34, EFEMP1, CCS, GNA11, CLNS1A, FCER2, ERLIN2, RPS28, USP33, DHX9, SMPD1, FGFR1, SLC22A6, TAC3, GPC3, ERVMER34-1, CAVIN4, COTL1, PLOD1, DPYS, PEBP4, ATP5F1B, C5, IGSF21, SDC4, OPLAH, SELL, A1BG, TMPRSS2, CXCL12, GASK1B, NECTIN4, CBR1, EFNA5, FAM174A, FSTL3, GDI1, SGCA, PARK7, NUBP2, SRPX, PROCR, MVP, CD74, TKFC, EPS8L1, VCAN, TOM1L2, TARDBP, HSPA1L, TGM1, SPOCK1, AGRN, CPXM1, C1orf116, ENO1, MTPN, SEMG2, SLC12A3, PYGB, VIL1, SST, MAT2B, GNAQ, ANGPT1, GP5, CD300LF, CANX, RHOC, GDPD3, HADHA, GDF10, TLN1, AP1B1, CD248, STAB1, ANXA6, GGH, TSPAN1, RNF13, ACP3, PSMC4, NAAA, GLTP, NAGLU, CAP1, SLC4A4, GTF2I, CD33, PCDHB13, CGREF1, QPRT, PRDX3, SIAE, NBL1, GALK1, KLHDC10, TNFRSF10C, SUGT1, DSC3, PCDH1, SCNN1G, PTPRM, ANG, ATP5F1D, FABP3, COL6A2, SERBP1, OSMR, CXCR2, OIT3, HTRA1, XPNPEP2, RTN4, SSB, MSRA, USP5, GALM, BST1, RAB10, ITIH2, RNASE1, IL6ST, PAFAH1B1, NUCLEOLIN, CLIC1, SLC39A14, HEBP2, SCN1B, NDRG3, ROR1, SLC2A5, IFI30, PDCD6IP, CTTN, MXRA8, MXRA5, FSTL4, CFB, IMPA1, CFL1, GNB1, STX7, IL18, HP, SERPIND1, IGL, TMEFF2, PSMB6, FLRT2, TEN1, ATP6V0D1, NOTCH2, MEPE, COL12A1, A2M, GALNT6, ITGB3, ATP6V1B2, DMBT1, STOM, SEC14L2, FTL, PIANP, CARHSP1, GRHPR, RFNG, DSG2, OGA, DDX27, PPA1, IL1R1, NEGR1, C1R, HAVCR2, EPHA2, CTSB, LRG1, CILP, ATP6V0C, GINM1, GET3, PRSS3, LRP3, SEZ6L2, BMPR2, CD163, SLC38A10, LRRC25, PDIA4, S100A1, BBOX1, NCAN, CD276, MMP16, ITGA7, COCH, CD40, RETN, PSMB4, PTK7, ST8SIA4, AGA, IFNAR2, NUP133, SH3GLB1, CLEC7A, LMNB1, GUCA2B, GPR180, DHRS2, ARG1, PUS7, GLA, TTN, CDHR5, UBQLN4, ADRM1, VPS37C, SUSD5, CNTN2, APOA2, TC2N, HS6ST2, MGP, ECM1, CUBN, TINAG, RPL6, RPS21, CACNA2D1, GALNT18, NPY, BST2, MEGF9, SUPT6H, PRDX5, C4A, KLK2, ABRACL, BAZ1B, ALDH4A1, ABAT, LMAN2, GALNT10, LGMN, DPP4, SLC23A1, PCDHA3, PCSK1N, SERPINB6, FREM2, SV2C, FGB, MAN1A1, TTLL11, A2ML1, NRXN1, PSMD2, TSPAN3, HNRNPM, TMBIM1, PNPO, LSR, S100P, TMED7, S100A4, SERPINB3, NHLRC3, MPZL1, TMEM256, ARL15, CCT3, RASD2, GALNT2, GP6, TNFRSF17, CD63, FCGBP, EIF5B, TTC38, TPD52, APLP1, PVALB, TREH, TMPRSS11D, BPIFB2, YWHAZ, MUC1, TUBB3, TMEM9, SCG5, PKP1, MICA, ACVR1B, HSPA5, ALPI, APOH, CALML3, EPCAM, IGFL1, DDRGK1, YWHAB, ARPC5L, TNFRSF11A, CDA, DDX1, NCAM1, MASP2, PCOLCE, SERPINB13, COL6A6, SEZ6L, SCARA5, VGF, BEX5, C11orf52, ENOSF1, CNTN3, LCN2, ALAD, EPHA1, RFK, DEFB1, GDF7, SLC5A10, COX5A, SEMA7A, PRSS8, STEAP4, SPRR1B, ASPA, SLC3A1, SLURP1, PLXNB2, TBC1D4, TSN, AFMID, FOLR1, CPXM2, NCR3LG1, ABCE1, RPS2, CPQ, CST2, PAN2, CPB2, FLNA, ATP6V1F, EPS8, SDK1, POLR2M, RAB5A, BCAN, NFASC, RARRES1, VWF, SCEL, CA2, ACTN4, EPHB6, LRRN4, DNPH1, LMBRD1, PRPF8, APOC3, PAM, RAB8A, THBS2, SLC31A1, SFPQ, FCER1A, TNFRSF19, SLAIN2, CDH3, GLIPR2, PTPRN, ICOSLG, SOD1, UPK3A, VTCN1, PLA2G15, MAL2, ATP6V1A, ADIRF, GSTA2, HEPACAM, PCK1, MUC5B, CCT2, SEMA6C, PSMB3, SMG9, CADM4, ITGB5, NCAM2, CRIM1, PRDX4, TMEM106A, RHCG, SORL1, CDC37, SERPINA1, ABLIM1, CLUL1, CLPS, FUCA1, NANS, BRMS1, C8B, PCDHGC3, KIAA1217, FAT2, TPT1, TGM4, CBR3, MPO, GDA, PITPNB, TOLLIP, SDF4, MASP1, NTRK2, CEACAM5, ACVR2B, TNFRSF12A, TSG101, DPT, COL8A1, GSR, SAMD9L, C16orf89, GALK2, TPST2, APPL2, PSME2, CD58, CA12, CNOT12, CRYAB, DDAH2, MTHFD1, CDH23, NOTCH3, FLRT3, GNG7, LPL, ADAM22, PDZK1, GOT2, GSS, ADGRG1, CLMP, ARPC3, ANTXR1, ARHGDIA, MAG, SMIM22, MPI, HNRNPC, PAH, SH3BGRL3, EGFR, PGLYRP2, PEAR1, SLCO4C1, SPOCK2, PI16, TSPAN6, NGFR, DAG1, PLS1, HMCN1, MYDGF, DCTN3, C6, RPS18, SCARB2, APOC1, ARHGEF10L, APOD, ACAN, KIAA1549, ADH5, DSP, PDE3A, MLN, UEVLD, GP1BA, EPHA7, PPM1L, RAB29, VPS37D, RAB3B, CEACAM8, SLC5A12, CYBRD1, UGDH, TACC2, CAB39, ERBB4, CCT4, TINAGL1, MLEC, ISM2, TPP1, MYH9, DPEP1, PACSIN3, CMBL, RNASE4, HSPB1, VEGFC, RGMB, DMD, PPIC, KLRD1, PTGFRN, TWF2, ANO6, ANGPTL6, CHODL, APRT, PHB1, LTF, CAVIN1, ATF6B, GULP1, FBP1, NSFL1C, TWSG1, DNAJC5, HGD, LILRA2, ASL, C2, LIFR, CDH5, MSMB, EDA2R, SF3B4, SFRP1, GCSH, RTN4RL2, APOA1, PDGFRA, ASPH, PBLD, LRRTM2, KRT2, TSPAN9, TBC1D10B, ACP2, LYPLA2, SPP2, PARP1, BMP6, ITM2C, AHSA1, CNDP1, POTEJ, MEGF8, FGA, BIN1, RELT, HPD, NDUFA5, AZGP1, EPHA4, CACHD1, SPINT1, LRRC38, UBQLN1, MYO1C, PGM3, GOLM1, SLC35F6, EPHA5, ITGB4, MRC2, IGF2R, MRGPRF, OXSR1, SHMT1, CLIC4, TNS1, MAT2A, ANXA1, LMO1, ECH1, GNAI2, FAH, B3GAT1, BHMT, FBP2, PKM, BAIAP2, KLHL12, ACADM, GPI, FAM3C, SMO, PPP3R1, CCT8, ATP6AP1, CYP8B1, TNFRSF10D, VMO1, ABHD14B, SLC25A3, TFPI, CAPZB, SND1, PLOD3, LYNX1, FAM3B, NAGK, SPRING1, PLXNA2, FSTL1, RAB5C, IDUA, SYCP1, PLXNB1, MRC1, HSPB6, P2RX4, MVB12A, MATN4, PTGDS, DNAH14, COL4A5, STXBP2, C8G, RAB25, HYAL1, NT5C, MAP4K2, ESD, HSPA12B, CSPG4, GNAI1, AKAP9, ADGRL3, EDIL3, PLG, FBLN5, OMD, PTPRO, MDGA1, CADM3, HSPA8, LAMA5, CPAMD8, WARS1, KIF14, MYO6, ITGA3, SLC8A1, HINT1, ITGB1, TXN, C3, COL17A1, CD84, THAP4, VSIR, ACTBL2, MMRN2, CCT5, HSPA4, SPATA25, NID1, C9, ZGRF1, AGER, ECHS1, CLSTN1, ERMAP, CRNN, HSPA2, MOG, FARSA, VTA1, IGFBP2, HNMT, VPS36, COL1A2, EHD4, CHMP4B, TXNDC17, GBE1, PPT2, RTN4R, PENK, LPIN2, FLT4, GFRA1, KIF12, NSDHL, CSTA, ELFN1, PCDHA4, GNAS, RECK, EPHB2, ST3GAL6, GNG5, PIP, PIGR, KRT6B, THSD4, IGSF11, GPC6, CTSS, SCCPDH, FRZB, RHOA, PCDHA11, ST6GAL1, MTAP, PITHD1, XYLT2, PTPRB, WDR1, GTF2H1, ERICH3, CCN5, SNCG, IGFLR1, FZD1, CCT7, STK24, PDCD1LG2, ENPP3, OGFOD3, KAZALD1, RAB27B, CYS1, CDSN, ALOX12, DSG3, SERPINA3, SDC2, SOD2, SEMA3D, PAXX, UPK1A, B4GALT5, PKD1, SULF2, HUWE1, VPS4B, LOXL1, CPN2, FZD6, YWHAQ, VTN, PCDHGB7, RPE, CXCL16, NEO1, TXNDC5, RNASE3, RPLP1, HEPACAM2, CD300LG, TFPI2, CDH16, PPP1R8, MELTF, PCDH8, ANOS1, RBBP8NL, MIEN1, TWF1, CALD1, PROS1, CD14, FN1, YIPF3, GGACT, ANXA7, BTN1A1, ABCB6, CHMP2B, LBP, LYPLA1, LILRA5, DR1, CANT1, PCDHA9, SHISA5, ASPDH, UPB1, IQGAP1, CDH6, CCT6A, CLEC9A, GPRC5A, UBA1, GUSB, ITIH4, PRKAR2A, DCD, ORM2, G6PD, IGFBP3, SERPINE2, FRK, DNAJA1, PCNT, PAICS, DCN, FAM120A, SCRN2, ALDOB, CLEC5A, SPINT2, C1QC, PIEZO2, PCYT2, CPD, POGK

Column: mmc6.xlsx-TableS-5-Unnamed_2
Caption: Multimedia component 6
Genes (242): GNS, H1-5, PIP, OSCAR, MME, HAVCR2, COL6A3, SERPINA7, PRNP, IGFBP2, AZGP1, MMRN2, IST1, GCHFR, PVR, APOA1, CAST, EFEMP2, PRCP, IL6ST, DMBT1, COL6A1, C1RL, CHMP2A, HRC, MASP2, CTSB, COTL1, GNB1, DPP7, AXL, RNASE2, CPN2, CADM4, NUTF2, FBN1, KLK1, SERPINA1, TXNDC17, NAPSA, CDH11, ACP3, GRN, SERPINA6, HEBP2, PLAU, CD9, NPC2, BHMT, CDH13, B2M, C4B, COLEC12, FGA, CALR, LDHB, UMOD, YWHAZ, PIGR, ATRN, APOD, CLEC4G, TWSG1, CNTN1, CSTB, PTGDS, SPINT2, VAMP2, CTBS, IGSF8, ACVR1B, EFEMP1, BOLA2, PARK7, CD99L2, LAIR1, FABP1, HP, TTR, C7, SOD1, PTPRN, ARHGEF10L, CD44, IFT25, PPIA, SERPINA5, BANF1, FKBP1A, ACP2, BCAM, NAGLU, ATOX1, THY1, YBX3, THBS4, CRK, MSN, NECTIN4, ROBO4, BTN2A2, GPRC5A, GGCT, ALDOB, BID, SPARCL1, TNFRSF14, TNXB, COL1A2, ORM1, IL18BP, RBP4, ZG16B, TPI1, C3, IGF2, DPP4, RTN4RL2, APOE, GUCA2B, TFF3, C4A, CSF1, DNASE1, CD248, CPE, VASN, SLURP2, AGRN, PEBP1, MYDGF, NHERF1, EZR, HPX, YWHAE, CFI, CA1, PRSS8, KNG1, PIK3IP1, ICAM1, FBLN5, CPM, FOLR1, LTBP2, PLIN3, IGFBP7, PAPPA2, COL4A2, SIAE, S100A8, ACTG1, SDCBP, BIN1, VAT1, SPINK1, GLB1, NECTIN2, ACY1, AMY1A, PENK, CADM3, GOLM1, CLEC3B, MELTF, PGLYRP1, GAS1, SULF2, CUBN, CSPG4, HYOU1, CPNE3, PCOLCE, GMFB, JCHAIN, LRG1, HSPG2, LMNA, GGT1, HEG1, LY6D, SERPINC1, LMAN2, SOD3, MMRN1, FAM174A, ENOPH1, GGH, SECTM1, ANGPTL2, HSPA8, HRG, GAA, IVL, MXRA8, BASP1, SH3BGRL, PCDH1, CEL, LTBP4, LAMP1, HMCN1, ARHGDIA, HSP90B1, DEFB1, UCHL3, CDC42, TPD52L2, COL12A1, PGK1, APP, FGB, MAN1A1, MMP7, LGALS3BP, GOLIM4, TNC, LRP2, GFRA1, DPEP1, YIPF3, VTN, SERPING1, IGLL5, ABHD14B, TTN, CD55, BTD, MARCKS, EPS8, PSAP, PROZ, SLURP1, PFN1, CD27, MARCKSL1, RTN4, CD59, SHISA5, VCAM1, EGF, ATAD2

Column: mmc7.xlsx-TableS-6-Unnamed_2
Caption: Multimedia component 7
Genes (268): FAM174A, PRDX6, ART3, A1BG, ALDH1A1, SERPINC1, CTSC, NHERF1, VPS4A, SPINT2, CPNE3, CEACAM8, DEFA3, RNF13, CLUL1, LRG1, FN1, MYLK, PLAUR, CNDP2, EPCAM, VGF, QPCT, SERPING1, SERPINA7, GOLM1, BLVRB, EFEMP1, NEO1, STOM, GPRC5C, SPRR3, CA1, LASP1, PLBD2, RNASE2, BTN2A2, ATP1A1, CDH16, CTBS, GRN, CDC42, GDF15, HBA1, FABP1, CLEC14A, DBI, COL4A2, HSPA6, ZG16B, FBP1, CLMP, CST6, LBP, TKFC, FLNA, ENDOD1, TFF3, HAMP, SCGB1A1, APOD, GAA, SPOCK2, TGOLN2, AMY2B, PDGFRB, DCHS1, CDHR5, TMPRSS2, EGF, SPP1, TNFRSF11A, QSOX1, ADH5, PODXL, CD320, APOH, S100A8, LTBP2, OSCAR, ITM2B, AQP2, CD14, FDX1, DNPH1, CUTA, S100A9, APOE, BTD, RAC1, SFN, ATP5F1B, DPP4, IGSF8, ACP3, TGFBR3, MCAM, PGLYRP2, FBLN2, UMOD, TXNDC17, MARCKS, CDHR2, S100A7, CHMP1B, CD58, CD7, PARK7, GFRA1, GLRX, CDH13, DSG2, TTR, PDXK, ICAM1, ACAN, CXCL16, IGK, ASGR1, TYRO3, ANPEP, KIRREL1, COTL1, DSC2, CDH15, PPIB, HYAL1, RIDA, SCRN2, TNFRSF12A, AMY1A, PCDH12, FGL2, APCS, AGT, CETP, ARSA, GSTP1, HINT1, SIRPB1, PLAU, S100A6, QPRT, GINM1, ARSF, PDZK1, IGFBP4, PLXNB2, PENK, CDH1, SUSD2, DNASE2, YWHAB, EFNB1, COL1A1, TTN, ATP6AP2, GUSB, C4A, COL18A1, HPD, FLNC, LTBP4, ASAH1, JCHAIN, DLST, ATP6AP1, SDCBP, CNTFR, GPX3, TAGLN2, CD9, IGLL5, EIF6, CD59, ASGR2, SPINT1, A2ML1, NHLRC3, ABI3BP, GMFB, GCHFR, PRDX2, BID, VMO1, CFL1, VAT1, DDAH1, YWHAQ, TFF2, NID1, CD33, IL4R, HPX, KNG1, C1orf56, MADCAM1, CSF1R, SPINK5, ALCAM, CADM1, COCH, IGFBP2, IGFLR1, PAPPA2, CDH3, NAP1L4, CTSH, SDC4, AGRN, ADAMTSL4, ANXA5, MDH2, C6orf120, ATRN, CP, VCAM1, IGFBP7, CSTA, CHMP2A, ORM2, LYVE1, LY6D, DEFB1, PIK3IP1, APRT, NUTF2, GGACT, SERPIND1, OPCML, EFEMP2, CD74, VTN, CTSD, ORM1, C7, CFD, HRC, ACVR1, ROR1, MASP2, GGT6, GP6, YWHAG, THBD, GPRC5A, PVR, HBB, FBLN5, CDH2, VCAN, RHOA, PI16, GAS1, XYLT1, YWHAE, VDAC1, FSTL1, ICOSLG, CALML5, RBP5, MGAM, COL28A1, SOD1, CFB, LRP1, CD27, PHPT1
